Paper: PMC11952539
Source: Rummagene, which extracts columns of genes from supplementary tables. Genes are given as human symbols even where the study used another organism, and not in the table's order.

Column: nihpp-2025.03.16.643443v1.nxml-Table_2-Protein
Genes (22): HNRNPF, PSD3, LHX9, ARMCX6, EHBP1, GPATCH8, DHX29, FOXRED2, WNK1, NUMB, ELP1, TMOD3, CIRSR, MCL1, LDLRAP1, MYCBP2, BIRC6, PRKD3, SMURF2, PTBP1, FEZ2, PGK1
